Paper: PMC13592696 (part 6 of 9)
Source: Rummagene, which extracts columns of genes from supplementary tables. Genes are given as human symbols even where the study used another organism, and not in the table's order.

Column: pntd.0014593.s006.xlsx-0_1_UP-OROV1_Only
Genes (1144): SLU7, KDM3A, CITED2, MDM4, CNOT6L, E2F2, ING3, CUTC, MIDEAS, ETAA1, HNRNPA3, OPA3, RHOB, DHX15, HNRNPDL, ARF6, FOLR1, RSRC2, HNRNPUL1, NUCKS1, DCUN1D5, BEX4, GRK6, CDK17, FOS, VPS37C, MRPS18B, RASL11B, TINF2, PLEKHF1, FUT1, TTK, RBM12, PPP1R3D, CENPC, SMAGP, RUMY3, DDX59, SUV39H1, PHYH, DHX40, EP300, XAF1, ARID3A, CMTM3, PRC1, CPZ, TRIM27, IER5, TOR1AIP2, SPOP, PPP1R15A, DUSP12, B4GALT3, ZNF106, TRMO, TRAF4, ZBTB14, AARS1, FZD5, TRIP10, NT5DC1, VTCN1, DCLRE1B, ERRFI1, RABGGTB, STC1, TRMT61B, CREBZF, ATF2, CPOX, SCN8A, ERVH48-1, MID1IP1, C1GALT1, PCGF1, SLC4A5, PPFIBP2, SESN2, SINHCAF, CORO2A, MORF4L1, P2RY6, NCAPD2, TXLNA, CD55, UCK2, MDC1, GNE, NPEPPS, SLC25A33, SDHAF1, HMGXB4, ZNF318, KCNN4, ZNF263, AKNA, MORN3, SLC25A38, ZNF414, NBPF3, TEX19, NCOA4, EIF2A, ELOVL1, PLEKHB2, RCC1, TFAP4, TRIML1, HMGB3, PHLDA3, PDK1, DOLPP1, PTCH1, ZBTB10, ERF, PPP1R3B, ZNF532, EIF4A2, GPT2, GATA6, ZBTB24, GRSF1, IST1, USP15, COIL, HNRNPD, MAGEF1, MKRN3, CCDC120, ICMT, TRPV6, PRMT2, INCENP, FOXO1, MYCN, SLC3A2, EWSR1, ZNF738, HCFC1R1, APEX1, CD274, CCNG2, SHLD3, FOXM1, NAV2, SMNDC1, CCSAP, DAPK1, TRIB1, KIF20A, DNAJB11, CMTR2, PNRC2, PLK4, HK2, RABIF, H1-10, UBE2H, RAB11FIP4, MGAT5, USP22, HNRNPL, H2AZ1, HNRNPK, ZNRF1, MARF1, ADNP2, CLDN4, GRB7, MAF1, ZNF689, CBS, SNX5, MCL1, DDIT3, PARPBP, ZNF33B, GNL3, ANGPTL2, PNRC1, ZBTB26, MED7, PCK2, G2E3, CPT2, NUP35, TMDD1, ARAF, IMPG2, TET3, LDLR, DDIAS, TLE1, SLC7A5, PTCD3, CFL2, MSX2, PDE4DIP, ITFG1, LSM14A, HAX1, TAF6L, GATA3, TDG, MED10, MCRS1, SNRPA, TEAD3, TIMM9, EXTL2, CKAP2L, SQLE, ANP32B, FUT4, ARHGEF39, CCNI, DUS1L, MOB3A, SH3GLB1, TYW2, LETMD1, LSM11, SETD5, RFK, CDV3, ETS2, RCBTB1, OTX1, ZNF235, C8orf58, ZNF248, GNL3L, STK16, FNBP1L, IMP3, AMD1, ABTB1, KAT14, BCOR, DEK, ALAS1, MRFAP1, KAT5, KCTD15, ELF2, KLF15, MEAK7, NLRP7, SMAD7, NCAPH, PNCK, ZNF668, DMAP1, IGF2BP1, SPMIP8, WWTR1, UBC, INSIG2, DSP, UBL4A, BCL2L2, FNBP4, NFIL3, ZNF551, DMAC1, CTH, IQCB1, ZNF395, TRIM59, GOLPH3L, RFWD3, VAV3, RTL8A, ZNF559, RRS1, RELA, AURKB, OGDH, CDC42EP4, GRAMD2A, CLIC1, SMC3, TMEM263, RFPL3, ZNF787, SMG9, SPRING1, LEO1, ZNF133, NDRG1, PBX2, UBALD2, PWWP2B, BNIP3L, ZNF628, YTHDF2, TOMM20, ULBP1, RBM23, SLC38A1, ELF4, ENSA, RNF220, TOMM34, DNMT3B, NFYA, ATF7IP, NUF2, ADAP2, MET, FBRS, PAFAH1B2, SRSF8, SPTBN1, PHGDH, MBTD1, SERPINI1, KCNE3, ING5, CYB561D1, DAB2, TUBGCP5, RNF19B, ZCCHC8, FRAT2, ZNF606, CSNK2A2, BCAT2, PATZ1, RXRB, GADD45A, NEK2, SYS1, BIRC5, WNT6, TMEM53, SRSF2, ANP32E, CNTRL, ACTN4, ZNF202, PHPT1, DDX6, AP5B1, FAM110A, ARRDC2, GFOD2, TMPO, ID1, NUPR1, RPL36A, ZFP36L1, RXRA, TMEM60, ZFX, AEBP2, ARLN, TMEM38B, BOD1, DPPA3, RASGRP2, RBM12B, SAP130, DNAJA1, MIS18BP1, NFIC, HNRNPA1L2, DDIT4, IRF9, URM1, CRKL, SYNCRIP, FNIP2, SRSF10, ING1, SMTNL2, RCC2, HSPA13, MRPL54, NR2F2, CBX1, ZNF165, B3GNT2, RPUSD1, UBE2C, CCDC51, TOP2A, PIM1, SARS1, TAF1D, HK1, LOC102724560, RBM39, FOXO6, EDA2R, CDC5L, MATR3, PDCD2, ZNF48, DCTN4, TGIF1, OTX2, HLA-G, LOC102724428, IBA57, KNSTRN, CGN, BEST1, PNPLA8, PLK2, FTH1, MRGBP, NGDN, PTPMT1, HNRNPH1, KIAA1143, SERTAD2, BRD2, SERINC3, HMGB2, PPP1R9B, BUB1B, ZMIZ1, PIF1, SLC12A3, CWC25, PLCXD1, RPP38, SLC38A2, SLC7A1, POGK, TCFL5, CAT, HEY1, CNOT8, SYNE3, SWAP70, CENPF, KIF3B, TET1, ZNF230, SPAG7, SIN3A, IPO7, TRIB3, ZMYND8, BCAT1, NOCT, BCL10, RNF113A, PXDC1, ISCA1, REPIN1, SRSF1, SP3, TXNRD1, ARHGAP18, TNFSF10, WTAP, MFSD11, SPIN3, RAB17, RUMY4, CREBL2, SOCS2, RBBP8, NR1H2, STX3, OGFOD3, DEPP1, UBAP1, RNASEH2C, CCDC174, RBM7, IRF2BP2, RFXAP, CCNF, SRI, SAMHD1, GPRASP3, PNMA1, PHF3, EPOP, ATG12, KIF2C, SNX12, EZR, ARHGAP19, OPN3, GDF15, C9orf72, PYCR1, CSDE1, PUM1, CDC25C, CCDC12, NR1I3, GADD45G, DNAJB12, RETREG2, SLC52A2, AZIN1, TUBA1C, HMG20A, CDC42EP1, MYL11, ACVR2B, BAMBI, CLSTN3, PLEKHA2, JADE1, MARS1, MAP2K7, NFKBIL1, RUMY1, IRF2BPL, HNRNPH3, UNK, BEX2, FBLN2, CENPL, PEG3, WIPF2, NMT1, TCERG1, SLC2A1, ZNF227, IRX2, FOXI3, LDHA, AHDC1, SLC7A11, INTS7, PEF1, ALX1, ARMCX3, GTF2A1, LARP7, ZNF45, NDUFA1, RBMXL1, KBTBD2, GRHL1, TMBIM1, PBDC1, IVNS1ABP, UBE2R2, NCOA5, PLIN2, MARCKS, DLC1, CILK1, ATXN7L3B, TARS1, MED17, ARSK, VLDLR, KRT19, BBC3, CCDC142, PPM1A, SAPCD2, BFAR, CDC20, MAT2B, SLC2A3, PPP1CC, TCEAL9, HILPDA, DELE1, POLR3B, YPEL3, INAVA, GPR108, WBP4, PAX9, FAM227A, HBP1, THRA, RAB11B, LAMP1, GMEB2, BTG1, MBNL3, PHACTR1, MRFAP1L1, RTL6, NFKBIA, GSDME, SMIM7, ACTMAP, PEX5L, MAD2L1, FDXR, LHFPL6, ZBED1, MED1, RHBDD2, TBC1D17, RAP2B, UTP18, ZDHHC12, EIF1, SFXN3, AAR2, EGLN3, SHISA5, ASB8, RNF26, ASS1, SLC29A2, CAB39L, RASGEF1A, PABPC4, A4GALT, PLEKHA3, TIFA, CSTF1, RBMX, ATF4, STAG2, MEX3C, JRK, YEATS4, MIDN, GPX8, FST, NECTIN4, LPCAT4, CTNNB1, POGLUT3, PRKDC, ZNF750, RAB40B, RRM2, AFG2B, ZSCAN26, CEBPD, EPAS1, ELF3, SHMT2, MACIR, ZNF345, TSC22D2, HNRNPR, SCAF8, MUC3A, SH3BP5, EXD2, FANCF, SRRT, ZNF146, RAB14, ZFP42, ZFP1, HAVCR1, SERTAD3, HCFC1, SEH1L, GJB7, SZRD1, FUBP1, BLOC1S4, MIEF1, RSL24D1, CCDC102A, WAC, OSTM1, WDR82, MCM3, NUBP1, COQ7, HMGN4, NUSAP1, KLF3, HAUS8, TFAP2A, ZBTB7B, KHNYN, WDR48, BCL9, DCAF16, PHF23, KLHL24, AP1B1, TMEM18, SMARCD1, SIAH2, GARS1, ALKBH5, SRRD, STC2, ZNF33A, TBX3, ZFP36L2, CKS2, SMC4, HSD17B11, SRSF3, MACO1, NAIF1, PTTG1, FIZ1, ZNF492, PNPLA2, MED11, ZNF28, YJU2, ZIC2, CSRP2, BAHD1, RGL1, SPRY1, PDCD4, TCAF1, DOK4, ATOSB, TNFRSF1A, SIK1, MYC, H2BC11, GMEB1, TNFAIP8, EPHB3, MTFR2, INO80, PRSS8, TSPAN5, IARS1, STAT1, GTSE1, SLC19A2, ZNF71, SYNPO, TAF7, MCM9, TMCC3, PCNP, NDC80, GAS1, SKIC3, FIGNL2, FASTKD5, NUP62, HJURP, RNF41, SH3TC1, ZNF8, NDC1, CENPA, CHPT1, EPN3, DBP, DPCD, ZFR, TRIQK, FBXO5, ZNF692, SH2B2, LRRC3, PUM2, EFNB1, LMBRD1, ATG9A, EIF4EBP1, CACNA1I, PSRC1, CCDC77, ERVV-1, MEX3A, FADD, YARS1, TIMM44, CHTOP, ARL4C, RAB11FIP5, ABITRAM, MAB21L4, MED8, NR1D2, PTP4A1, NFKBID, GM2A, ZNHIT1, SUOX, RTN2, PRSS16, ITGB4, H1-0, SOX12, EPB41L4A, KMT5B, SLC7A8, OXSM, POLDIP3, PAIP1, EPRS1, TRIM71, SRSF4, XBP1, ZNF740, DLX5, MYOZ1, EIF1AD, ZNF385A, YDJC, SLBP, HNRNPA1L3, THUMPD1, CTCF, MTHFD2, NEDD9, TMEM167B, SPIN1, TOPORS, SLC6A9, AMIGO2, MGA, ADNP, TAF1B, TWIST1, EIF4B, TCF7L2, PDCL, CCNB1, LIN7B, PDHB, SLC16A4, SALL4, NXPH3, USP1, KIF11, FOXO3, ADM, PMM1, RGS16, RNF44, HNRNPA1, PRPF38B, ZSCAN12, AURKA, CDC14B, PPFIA3, PRSS22, KLF13, KANK4, GINS1, LBR, AXIN1, HERPUD1, PRR5, NEU1, CDCA4, DLX3, B3GNT5, TOMM40L, CD81, DLG3, TFAP2C, FHL2, LMO4, CCNB2, FOXO4, PCBP1, ZNF207, PPP1R15B, SREBF1, DCAF7, MON1B, WBP11, SMPD1, UBE2O, TFG, BHLHE40, ZNF212, ZNF813, IPMK, PCSK7, TJP3, LDB1, ADM2, RFX1, SOX4, NBR1, EARS2, KDM6B, TCP11L2, IMP4, TVP23A, TLE3, ZNF282, LTBP4, G3BP1, NIF3L1, SF3A1, FUT8, RNF10, DNMT3L, MAFF, CXXC5, RASGRF2, TFEB, E2F6, CDKN1B, MYADM, ARHGAP8, ZSCAN2, GDF6, ZFP91, SNAPIN, THOC6, RGS14, KLF6, CAMLG, TCEAL1, NAB2, SEMA5A, ITPKC, PRICKLE3, DNAJB1, JDP2, FUNDC1, TWNK, SEMA4C, CSF1R, PHC2, CDC7, ZFP62, ASNS, CTTNBP2, GSTP1, SLC2A14, STON1, RIPK4, MAZ, ANXA8, ANXA8L1, GJC1, DAZAP2, CDT1, SLC19A3, PPIF, RAB38, DNAJA2, SH3BP2, ANKRD24, SACK1D, DTX4, DNMT3A, MTUS1, ACKR2, SKA2, MORF4L2, CNOT12, KRT8, IRX4, HNRNPU, COX20, NEURL3, LENG1, AXIN2, RAP2C, N4BP3, RHOU, KLF5, NASP, FSTL3, MAT2A, ELP4, SMPDL3A, MEX3B, PLK1, BRPF3, TMCO6, SLPI, WEE1, CUL4B, DBF4, GPR146, ING4, EMSY, EMP2, LARS1, EBAG9, CLEC7A, CTDSP1, LYSMD3, SCD, RNF4, MED22, GPR78, PIGC, SAYSD1, TSN, COQ8A, MYOD1, TRIM6, TNIP1, KMT5C, MECP2, PRMT2IP, S1PR2, SIAH1, DLX6, CNOT7, TPX2, CTDNEP1, CCNG1, BMF, NUCLEOLIN, ZNF205, RACGAP1, SLC1A5, PELO, CDK7, TCEAL8, TAF5L, JMJD6, MRFAP1L2, SLC1A4, TP63, ZNF771, WDR31, TSKU, TIMM13, MCM7, HSPA9, EIF1B, BCL9L, YPEL5, CTDSP2, SAP30, NONO, EIF4A1, SNX10, SLC35H1, CEBPG, TAF13, IRX3, CPT1A, SF3B3, MGST3, CAMSAP1, SAP30L, PPP4R3A, VEGFA, PDE4D, SMARCA1, RAB20, HACL1, PSAT1, ZBTB33, GSE1, DCAF1, FAM13B, ATP6V1B1, SART3, JKAMP, ARMCX5, HNRNPA0, ZC3H10, PTBP1, GOLGA2, ZCCHC3, QPRT, UBA2, MRPL44, SP1, CKS1B, GRK3, TRIM32, XPOT, FGFR1OP2, TGIF2, ARHGAP11A, HYLS1, ZNF322, LHFPL2, IRF6, MXD4, INTS6, ZNF317, HNRNPA2B1, JADE2, EXPH5, KLHDC3, SMAD6, RBBP8NL, TIGAR, RAD1, AKT1S1, MSL2, ANKMY2, ZNF217, GINS4, B4GALT1, RRAGA, DEPDC1, RRBP1, NOP16, CCR7, NDUFB4, RAD21, MEIS1, CALCOCO2, TCEAL4, PLPP3, FAM217B, CARS1, PALM3, ABCF1, GOLPH3, DORIP1, PBXIP1, TMEM125, CCNA2, LTAP1, DDA1, EFNA1, KLHL9, APBB1IP, CHMP1B, SLC5A10, STK17B, LMNB1, LAYN, RPUSD4, RBM22, ESRP1, HAND1, HPDL, ZNF331, CEBPA, EIF2S2, CWC22, PHF13, GATA2, NKAPD1, THG1L, S100A14, ZNF114, CDK1, BMP4

Column: pntd.0014593.s006.xlsx-0_1_UP-OROV2_Only
Genes (1901): AMY2B, XRRA1, CLMN, PHLPP1, MAEA, ANKRD53, CSGALNACT1, RND2, TLL2, SMKR1, NCALD, SLC16A14, PKN3, CEMIP, CEACAM1, EPB41, RPL13A, RASGEF1C, PREX1, PPIL3, SKI, TAGLN, PCDHB15, TMEM171, STAC3, DAP3, DNA2, FOXC1, PPEF2, KMT2E, UCP3, RYR1, BRF1, GGA1, MGAM, DENND2B, CEP131, USP9Y, FNBP1, FRS3, DOCK8, LRRC57, FRMD3, CELSR1, EPB41L1, SPDYE2, PRAF2, POLG2, AOPEP, COL1A1, EFR3B, CYP19A1, TBC1D2B, ZMIZ2, MAP3K19, JUN, CRIP2, EHBP1L1, CD163L1, CDKL2, CDKL3, RBM25, MRI1, BPTF, MAP1B, ALKAL2, DEGS2, PTGR2, CCDC18, ACBD4, LENG8, RAB11FIP3, MADCAM1, HSF4, RPL4, RNF217, CYP2C8, JPH2, WHAMM, SLX4, HSPG2, PDPK1, LRRC71, SPMIP3, ZBTB11, MAP3K12, USP8, ZNF682, RIMS3, H4C12, PLEKHO2, TANC1, CPAMD8, ADAT2, OXTR, CYTH2, GOLGA6B, OR10A2, PIKFYVE, HHEX, KLF4, ANKRD17, ITGA2B, MACROD1, SLC7A6, ARHGAP32, NBPF12, RNFT2, ZNF280C, NPIPB8, PEX6, GPT, ANKRD36C, PRPH2, INPPL1, FLII, FAM135A, KIDINS220, C19orf47, ARHGEF28, TRIM75, KCNK12, KAT6B, LGI4, SMG5, LRGUK, CRB2, FAM120C, APPBP2, TNFRSF25, RPL14, GDF7, MCPH1, SCAF1, GSK3B, HLX, GAL3ST4, ZNF846, GASK1A, MAML2, TRMT1, CPEB4, FNDC3A, MYRFL, HP, FAM222A, CTDP1, P2RY11, APOL5, GPR68, MARCHF6, PRRT1B, NBAS, ATN1, TSEN2, GTPBP3, TFAP2E, KLHL22, PLK5, DHDDS, PCDHA2, HEMK1, TMEM150C, TMEM143, SRPK3, NSG2, TNS2, ZNF638, C12orf57, NACC2, NUP153, ZDHHC8, DROSHA, REEP2, UGCG, DDX11, HSD17B3, IQCE, ZNF407, HEATR4, GGT1, COL28A1, NACAD, LTBP2, ELOVL3, MDGA2, ZDHHC17, SAGE1, TMEM131L, RAI2, PABPN1, PPM1F, TRANK1, CCDC93, WDR6, DDX56, SLC13A4, MMS22L, COXFA4L2, CEP295NL, TMEM132A, ARHGEF10L, PICK1, SLC36A1, STK38, STK11, GOLGA6A, MAFG, ROM1, SCNN1D, HSD3B7, MFSD2B, TPPP, SKOR1, NOP9, PHC3, PMS1, TEPSIN, TCHP, KDM6A, AK5, MBD3, KIF18B, KYAT1, MTCL1, ANKRD52, PKD1L1, ANKS1A, SSBP4, MST1, CLDN22, C2orf42, TBC1D10C, CIMAP1B, EFS, TAF4, AKR7L, MAN2A2, SPSB3, ERVW-1, TMEM260, RPS26, ZMYM6, RBPMS, NPAT, MGAM2, BBX, HERC4, PLCD4, ZNF512B, RGPD5, LRCOL1, OSBPL10, PTAR1, POLA1, ZNF506, DRICH1, MMRN2, STAG1, HOOK2, NAV1, PLEC, CDC42EP2, SPDYE21, ZNF609, FAAP100, PRORP, ZNF429, PER3, MTRF1L, VARS2, CC2D1A, SCX, MSX1, ANO9, LMOD1, RPLP1, MYRIP, SIGLEC15, MPIG6B, KCNJ14, ABAT, PLAC9, MOB3C, CCDC78, CHD8, ADAMTS7, KALRN, ABR, FHIP2B, PANX3, CRAMP1, EPOR, SHROOM2, USP35, POTEJ, POU6F1, ITCH, BID, H2BC26, LMO7, CPM, SYT8, TPH1, MAP4K1, ERICH1, CPEB2, KLHL3, KIF16B, CLDN15, PHF11, PJVK, GPRASP1, ATP13A2, CCDC88B, CCHCR1, SYT17, FOXP1, EFCAB12, KIF17, NEUROD2, POPDC1, PMFBP1, ARVCF, ATXN7, TEKTIP1, GARIN2, CCDC61, GK5, MATCAP1, STARD13, ZFP2, C20orf144, CASP1, DGKH, PRIMPOL, SBF2, PLEKHA7, HPS1, ZNF714, CYBRD1, COL11A2, GAPDH, CUL9, SLC6A16, ANKDD1A, LHFPL4, DNAH1, SETX, MX1, RPS11, DIS3L2, TRPV2, NOD1, GPATCH2, EPHA2, VILL, H2BC18, KIAA1671, NUTM2D, NLGN2, ZNF844, CFAP126, CTRL, RRP12, ANKRD36B, GUCY2C, PPP1R13B, TMEM267, HELB, SLFNL1, SAMD11, ABTB2, PEAR1, CFAP251, AKAP11, DHX30, FBXO31, ELK3, PNLDC1, DACT3, ABL2, GNPTG, ZNF710, FBN3, TBC1D3I, SIMC1, TBC1D3D, MUC1, NFASC, MAML3, ZZEF1, SLC7A6OS, RNF208, FOXH1, PLEKHM2, DGKZ, APOL4, KCNMA1, PLEKHG4B, MRC2, ZDHHC21, ZNF646, NPAS2, PPM1K, VPS36, ABCC5, RAB6D, EIF4ENIF1, SDCBP2, PROC, GJD4, TNNT2, ATP6V0A1, PLGLB2, GULP1, MVP, MBD5, PELI2, IGFLR1, COL16A1, ODAPH, NLRP9, ATXN2, TMEM131, SLC11A1, KDM2A, PCGF2, MT-ND5, CASP4, RPRML, NR2C2, TRAPPC9, CPLX1, ZNF546, MDN1, REELD1, CCDC150, CHRNE, AMPD2, GMIP, RABGAP1L, SMARCC2, WRN, SMURF1, CHD2, PLEKHA4, ASAP3, SPDYE1, PNKP, CILP2, SRRM2, NRXN2, RIN3, SLC12A9, FANCC, RPS8, ZNF654, DONSON, RPL19, VPS37A, CGB3, HECW2, XRN1, MAGI3, GPR137C, NEK11, ARID4A, KCNJ6, MCMDC2, MGAT5B, WDR91, EYA3, DOCK6, HCLS1, ZNF276, MYL9, IFT140, DRC11, CASP8AP2, AKT2, DIO2, ZNF800, MEGF11, FLVCR1, KSR1, HBEGF, THOP1, MAFK, ABI3BP, KCNH3, FLACC1, PPIP5K1, SLC43A2, POM121, BRME1, ZNF25, NPIPB2, CRABP2, MIB1, ZBTB3, MSL1, RPS23, POTEF, LTC4S, FMR1, WDR26, ZHX3, NPIPB11, ARHGAP4, NCOR2, SGSM2, YTHDC2, PCSK4, ARID1B, SBNO1, FER, TMEM187, SUSD5, ATRX, NEK3, ZDHHC11B, BAHCC1, ACYP2, STIM2, KIF7, ADGRF4, TEAD1, CACNA2D3, PUSL1, ANKRD65, RDH13, RPS14, GOLGA6C, KMT2C, RAB33B, ANKRD61, ELAPOR1, INTS2, AKAP9, TEX22, ADSS1, POMZP3, UTP6, CIMIP2B, B3GNT6, ADAMTSL3, CYB561, SPRED3, RUBCN, LRCH4, IQGAP3, YJEFN3, UPP1, FTO, B4GALT6, WRAP73, ZNF354B, RBL2, FBXO46, BRD1, ASIC3, TBC1D1, RIC8B, TACR3, ADCY9, RAB2B, XDH, TNFAIP2, CYSRT1, CP, RHBDL2, CIC, SPTB, UBE2QL1, PAK3, PCSK6, SLC60A1, ZNF517, URGCP, GNB3, FRMD7, UNC13D, MTA3, HELQ, LYG1, TUBB8, ARHGEF16, IGF1R, WNK3, TBKBP1, ARSD, PIGQ, TANGO6, ZNF324, HCAR2, CDK18, LTBP3, WDR73, MC1R, WDR97, MVD, PLA2G15, CSPP1, DBNL, MED13L, CHST12, CCDC116, TRMT9B, RASL11A, SORCS2, ANK2, CCDC74A, BCDIN3D, SLC38A6, AJM1, OTUD3, GNMT, AMBRA1, IMMP2L, NT5M, ADCY10, OXR1, SCARF1, LRRC75A, CARD9, DEPDC7, TCF25, SLC4A11, POTEI, NKIRAS1, PRR15, POU6F2, B4GALNT4, EXOC7, SETD2, DALRD3, PRKRIP1, STK35, CHMP4A, GREB1, GPR161, NBPF15, TTC28, PURB, CAMKK2, IFT122, FAP, C4B, DCDC2B, RELT, WDR17, ACSF3, SMIM29, DDAH1, SMARCD3, HEXD, PAM16, FAM131A, MBNL2, FCHSD2, TNNT3, DPF3, LRP2BP, RECQL5, GSTCD, USP36, LAMB2, SPIRE2, DLK2, DLG1, BTBD19, PTPRZ1, TMEM63A, SLC22A13, PGA5, RPS15, PIWIL2, EPB41L5, FAM161A, DAGLB, OSBPL7, PKN2, CDK11A, EEF2, SANBR, PIGN, NAPRT, ZNF75D, MINK1, FAM234A, WDR59, QRFP, FGD4, CD247, C1QTNF4, PITX1, MBP, NMB, BGN, ANGPTL8, NPIPA2, GPHRB, BIRC7, PLEKHA6, AGO2, AMH, FBXL13, NUDT17, PILRA, CTBP2, TSNARE1, PIGL, SPDYA, CBFA2T2, TREH, WBP1, ANKS3, EOGT, RAB4B, ZACN, GNG3, SOS1, PHF8, TGFB3, CARMIL2, ACRBP, PRKCE, TICAM2, PRDM6, PLSCR2, RPL39, HP1BP3, AMZ1, AGTPBP1, ARHGAP30, GNAT2, SRSF11, MCF2, SETD4, OSBP2, METTL17, RPL7, VEGFD, ABHD18, THNSL2, ANO2, TRIM72, SLC26A5, GRAMD1B, HPCAL1, RYR3, SPIRE1, ASAP2, FOXD4L4, TBC1D3G, FAM156A, DCLK2, TBC1D3H, NUTM2A, WTIP, UBE2V1, IQCH, SNAI3, NF1, IFNL3, ZNF888, ARHGEF9, PPP1R36, UBN2, CUEDC1, SOWAHD, RBM19, ADCK1, SLC37A1, SIPA1, SPTY2D1, TMED6, ZIC4, BSN, FBXO42, SPDYE6, ARHGAP33, DLG2, TEX14, SLC35E3, VIL1, POU3F2, SLC5A3, RNF215, ARFGAP3, SBSPON, FAM219A, KRT17, ZNF821, ZNF671, BCO1, LGR6, DVL1, PITPNM3, KMT2D, TBCD, CERT1, SUDS3, UBE3C, HERC1, GRK7, MISO1, RNF121, ZNF451, ANKLE2, ZNF316, STAR, MSH4, ADAM32, SON, SIL1, TRIL, ZNF761, GSDMB, EDAR, COBLL1, FN3K, S1PR3, HEATR5B, OTOF, SLC5A11, JPH3, BORCS8, LIAS, MSH5, NOS3, SCMH1, ACAP2, RPL10A, FBLN7, PSMB10, EME2, YPEL1, TTC7B, CHST11, PCYT2, IL17RC, FKBP6, NEBL, EGR2, BMP1, SMCR8, MANBA, NR4A1, SUPT5H, NPIPB9, SCART1, KLHL17, DLX1, KLF8, TRABD, SLC8B1, IMPDH2, TBC1D22A, ZNF519, OR1E1, ITGA7, PLIN4, STKLD1, PLEKHG2, SLC12A7, CSKMT, PLCB1, CDRT15, RIN2, CCDC7, PAN3, TANC2, COL4A2, TMCO4, BIRC3, GALR2, MICAL3, CCDC74B, STAB2, LRIG2, PRPF3, IKZF4, ACSL5, RPS6KC1, SBNO2, CEP192, KCNB1, NSD1, NGEF, NR4A3, NBEA, PTPN18, PPFIBP1, CCDC144A, S100PBP, FGD6, VSX2, RAB40A, SPX, SCAND1, METTL27, PHKG2, SFMBT2, NEK5, HAS3, FAM131B, ZNF587, METRN, ZNF347, ZNF513, RNF212B, RPL23A, BCR, RELL2, FARP2, PDXK, SKIC2, SPINK5, PAN2, RNF224, ADGRF3, PRDM15, ZFHX2, AUP1, KANSL1, ARB2A, LOC124901355, RPL15, MAPK8IP1, MAPT, RPL36, ITGA3, TAFAZZIN, LRRC45, NHLH1, TH, ENTREP2, RSRP1, FSCN2, ARFRP1, RPS3A, RBCK1, EEF1A1, ANKRD36, GOLGA8O, ALS2, PLEKHM3, DIRAS3, RPLP0, TBCCD1, SLC4A2, LPIN3, VTI1A, BRAF, RASGRP3, ZMYND19, AHCYL2, DCST1, LIMD2, ARHGAP42, PITPNM2, CEMP1, AOC2, RTEL1, PCCA, BLCAP, CLASRP, LATS2, CRACD, STYX, LRCH3, TJAP1, HBG2, SMIM45, HLCS, ZNF704, WDR88, SLC22A23, ULK2, ARSA, TP73, PHKA2, GP6, PLGLB1, CCDC30, ATP2A3, ARHGEF11, DENND3, ZNF460, PCDHB1, KIF13A, TTC17, EEF1D, NBEAL1, DAAM2, PGS1, HMBOX1, SUPT20H, CEP43, TNN, SLC34A2, AGAP3, ZNF333, PIP5KL1, MARCHF3, SLC31A2, ZNF783, FAM124A, TYW1B, FSD1L, MUC16, MYO1E, IFI35, LOC102724200, TAF7L, PDE6A, ZNF500, POLN, BAIAP2L2, JAZF1, ZBED4, ITLN2, ESPN, ERVMER34-1, ATAD5, ECM1, RGPD4, LRRC17, HELLS, SIRAL2, WWC2, JAG2, TTBK2, MLYCD, SPATA20, RGMA, NAA40, MKLN1, SMCO2, THAP3, TYMP, RAP1GAP, ENDOU, KDM5D, ZNF598, THADA, NQO2, HCN3, OLFML2A, EPS8L1, MXD1, DENND4C, BIRC2, GIGYF1, QTGAL, LRRK1, NFATC2IP, NOL3, TNFSF13B, MAGI2, TRIM56, ARHGAP24, PDCD11, FAM76A, AKT3, CRLF1, SHOC1, TSPAN9, FBXL22, SPRED2, EPN2, SPTBN2, ARMH3, ERMAP, FBH1, BARX1, NUP98, NUTM2F, ABCC3, THBS3, RPS9, COQ6, CIZ1, SLC25A51, ZNF404, PLCXD2, DZIP1, MAPKBP1, DEMA1, MTM1, FGFR3, DOK7, NUTM2E, COCH, FRMPD1, EIF3F, MYO1H, GLCE, THOC2, CRTC1, ANKRD11, UBXN6, OR3A2, LBX2, SLF2, TBC1D3K, CCNP, CACNG8, TNS1, DNAH7, PGCKA1, PRPF40B, DIABLO, RPL38, RBM14, GPBAR1, CROCC, INAFM1, IRF5, TRPC1, KAZALD1, EIF3G, EEIG1, NUTM2G, CYP2C9, CFAP70, LCOR, APBB3, OGA, ZNF510, TNKS, TBC1D3E, ANKRD44, LMTK2, SLC9A1, ELL, MYOZ3, NPEPL1, AKR1C1, TRIM3, GTF2IRD1, JAM2, PTPDC1, PBLD, GFOD1, CAPN10, FAF1, EXOC3, CCDC88A, UNKL, ZNF816, TBC1D2, MEGF6, RUNDC3A, ARHGEF1, CLDN3, NUTM2B, MRPS6, FBXL20, EML2, HSPA4L, FOXL2NB, ATG9B, ETV1, TTC21A, SLC25A16, CDH4, SEC16A, R3HDM2, ARIH2, HDAC7, BDNF, CCDC163, TMEM198, ADORA2B, CCDC200, NIPA1, GMPPB, TAB3, ZXDC, ACER3, CPSF4, ATP9B, PHC1, ZNF195, PRLHR, CPSF7, TMEM106A, PON1, SLC2A5, TP53I13, SNRK, GATD1, ZSWIM9, XRCC3, TBCK, ERVFRD-1, ZNF85, PKP3, IL16, PKD1L2, GOLGA6D, ANKLE1, FOXJ3, ANKRD42, RBM48, BOC, SENP6, SMARCA4, FARP1, FGF18, CALML4, BNIPL, ZC3H8, OR2A4, DGKE, ARHGAP39, CLYBL, RPL35, PLA2G6, OFD1, REXO1, NPIPA3, CDK10, ARAP1, CDC42EP3, SSUH2, FGF22, GSTO2, THBS4, NAA25, ZNF547, SAMD12, GNAZ, TYW5, NTN1, EEF1A2, CACNB4, GAPDHS, CDK19, OGT, SATB2, DNAAF1, PDE7A, GAMT, DCAKD, FAM228B, CEP164, OSMR, CEP295, BTBD9, ASPSCR1, UQCC1, OTOGL, SOX15, ABCA4, GJB3, SERINC4, UBA52, DUSP8, C5orf24, ASIC1, TMEM200B, HSD11B2, SRGAP1, RGPD3, SERPINC1, IFNL2, FSIP2, GOLGA3, HSPB8, ZBTB47, MBD6, SCAPER, CAVIN4, ZNF431, GTF2IRD2, IL9R, ANAPC2, FMNL3, TSSK6, PCGF3, NSD2, UNC5CL, GATM, AP5Z1, EML3, LRRC39, INSYN2A, NKX6-1, CELF4, ZNF77, CYTH1, ARID4B, PLEKHM1, EVA1B, TENM1, CCT6B, SLC40A1, LIMCH1, CCDC186, C1QTNF3, DMRTA2, PLAGL1, EFHB, VAV2, PTPN3, CELF1, FBXO11, DNAL1, DYRK1B, MOK, CLCN4, NR3C2, ZFP3, ROCK2, CCR4, RPL8, SPATA31G1, DNAH12, OR2A7, ZNF732, SYNPO2L, RGPD8, FCGBP, USP4, DYNC2I1, TIMD4, GRHL2, FBXW4, EEF2K, LRP6, MUC4, PI15, OPLAH, STXBP5, ZNF610, FBRSL1, UTY, TMEM86B, FLYWCH1, TOLLIP, APPL2, PWWP3A, BAZ2B, MLANA, SLC10A4, BRCA2, SCUBE2, FOXK2, MAP1LC3A, ZNF90, MCM3AP, CNTNAP1, PLIN5, NOP53, CCSER1, ZNF785, MAGI1, BMP8B, TBC1D32, SYT15B, MLF1, SRGAP2B, CYP3A4, ACOT12, ZC3H3, MORN1, CAPS, HFM1, OTUD7A, ZNF701, AP1G2, TMEM216, LPXN, IAH1, PCBD2, MTG2, OSBPL5, SERPINE3, RMDN2, POLRMT, MYH16, NKPD1, FASTKD1, RBM26, CMTR1, GPRIN1, ATXN3, FAM184B, TADA2B, SFSWAP, CARD18, HELZ, BACE1, NBPF9, KLHL15, UBR5, RBMS3, ANKMY1, SPDYE2B, PPIE, DPY19L4, PPP1R21, TMC4, CDK13, GAB2, MUC6, KLF7, SLC26A7, ALDH1L1, IGSF9B, ZNF600, LRRTM2, LMTK3, BST2, TERT, SMPD3, SCIMP, ADORA2A, MUC20, SPG11, TMEM52B, MED13, PCNX4, USE1, MARVELD2, EMILIN3, ABHD15, KDM4B, TRAF3, FAM186A, MYLK2, ZNF589, IDI2, ANKRD18A, MAP3K13, GALNS, ZNF514, KCNV2, TMEM25, INCA1, PHF2, ARHGEF37, TRAPPC10, BRD9, PLEKHG4, TBC1D3, TTC12, LINS1, VSIR, RGPD6, ASB3, C8G, ARMC9, BCL2, UGT8, IL23A, NDRG4, RPL34, SLC8A1, LRRC24, CIT, RACK1, YJU2B, BTBD2, FANK1, SCFD1, XCL1, MICAL1, BACE2, PLD2, PLD6, DDR2, FRY, NR5A1, ITGA10, PLEKHD1, ETNK1, LARP4B, AMDHD2, RASA4, SDC3, PCDHGA12, TRIM41, ITGB1BP2, NETO2, TCF7, PARVA, BDH1, SLC22A31, LRRC56, POTEG, GPR179, JUNB, PHLDB3, COL5A2, BCL2L2-PABPN1, MROH6, SLC25A6, ALDH1A1, VSIG10, EVI5, POTEH, EIF2B2, ENO4, TMCC1, SCT, PRR14L, SVIL, RBM41, CDKL4, CBLB, MLLT10, E4F1, HAUS6, GLDN, DOCK3, FAM168A, ZNF367, SRPK1, CLCN1, CTU2, FAM174B, ULK3, PLPP1, LDHAL6B, ZNF446, RASA4B, UEVLD, OR8A1, ZNF626, OSBPL3, PPP1R13L, KCNIP2, TAP1, TP53TG3, BRD10, CPEB3, DENND5B, GDPD5, CDC42BPG, FNIP1, REM2, COL6A1, RPS17, CYP2D6, UHMK1, EFHC1, CFAP96, GRIN2D, RAPH1, PRKCZ, RIN1, GUCA1B, FMNL1, SLC9B2, ARAP2, SLC46A2, TGFB2, C1orf167, NR2E3, SNED1, CA5B, DCLRE1C, H2BC6, TM7SF2, ESRRB, JMJD7-PLA2G4B, ANKRD12, ZNF789, FOXD4L5, PRR7, THRB, TBC1D3C, SHC3, HSD17B14, KCNH1, PGBD4, HSDL1, PGAP1, ADARB1, MKNK1, RBM15, GUCY1A2, SCN11A, JAK2, CLN5, SFXN2, ATG7, HCAR1, GRAP, BLM, C1orf226, CCDC154, VGLL4, NIPBL, FARS2, ESPNL, SND1, MRC1, ZBTB43, ENGASE, GHRL, LURAP1, BOLL, ZNF774, DNAJB5, USP20, KCNA7, KISS1, PTCD2, RGL2, TVP23C, ADAMTS6, GDPD3, GEM, AGAP5, WDR38, COG1, KIF27, NOA1, CMYA5, SOCS4, ZBTB8A, WDPCP, PPFIA4, DNER, CTIF, IGF2, FOSB, TRMT2A, AHI1, PPFIA1, SLC26A4, CAMSAP2, CBR1, MYSM1, ZGRF1, DHODH, IFT46, IPO13, MAP3K10, SLC19A1, PPM1E, BICRA, FAM171B, TRAPPC14, MTCP1, PKNOX1, TKTL2, ZNF862, GABPB2, LMNB2, ANKRD26, ZSCAN30, ACTR3B, UCK1, ATP4B, TICRR, TNK1, GTPBP4, TLDC2, CARD10, KIF1C, MIGA2, PCDHB4, SMOC2, LRRC37B, DDX51, KIAA1328, HCAR3, RIC1, CSNK1G2, PPM1M, PCED1A, PHF1, ABCC10, FAM219B, RPS25, POTEM, C4A, MUTYH, MTCL2, COL9A3, RPL35A, DISP1, DAPK3, TMEM163, RHPN1, ZNF141, RPL31, AFF1, CSAD, DYSF, TAPBP, ARK2C, LY6G6C, STX1A, ODF2, CCN3, PABIR2, MPHOSPH9, PPP1R9A, AFF2, PIP5K1B, L1TD1, ZBTB35, ABCA2, LY6G5C, WAS, TRERF1, USP37, RPS28, ADCY6, TMEM119, ZDHHC7, GNA11, DEPDC5, STAT5B, DICER1, CDAN1, AGER, TCTN1, AKAP19, RPTOR, KIF15, ADAMTS17, C1S, NXNL2, PIP5K1C, NPR3, HYCC2, KANSL2, GDA, RPL29, WSB1, PATJ, MINAR1, MED26, C1orf159, CABLES2, NME4, SSH2, ADGRB2, GPR155, SYT16, ANGPT2, EZH1, PLEKHG5, DRC5, KANSL1L, RAB34, TG, GRK4, RGS12, ANAPC4, SH3GLB2, RIPOR3, CHKA, MOBP, NDUFA13, GOSR2, NPIPB15, PGLYRP1, ZKSCAN5, GPRC5A, STRC, CRLF3, ZBTB25, RHBDL1, B4GALT7, CHAF1A, SDC1, EIF4G3, ZNF354A, ZNF79, ZFP36, ATG10, BCAR1, DNAJC14, HABP4, CD74, ACAD10, MLXIP, HOOK1, DNAH14, NEK10, RPL10, SLC49A3, HIVEP1, FHDC1, COL18A1, SERHL2, IRAK4, NOXRED1, TTC39A, LAMA2, GCNT3, LZTS3, ACTA1, LPIN2, ZNF93, OASL, TMEM38A, IQGAP2, PAX6, ALB, IL13, TTLL5, HPD, PGA4, DCUN1D2, ATL2, TGFBR3, PRKD2, TRMT44, MUC19, TULP4, IGDCC4, SDK1, AFG2A, FLNC, FOXD4, INTS6L, ARID1A, PLXNC1, TIE1, CLIP3, WDFY2, CFLAR, PSMB8, RNASET2, SAMD4A, STK3, CAD, PPP1R37, ISM1, FKBP11, CYP27A1, SLC25A10, MLLT6, MAN2B1, SPATA13, CTNS, CIDEB, SEC22C, PSD, RHOH, RECK, ZC3H14, MAPDA, ZNRF3, PPP1R16A, ZNF296, OR3A1, CHADL, TNK2, LRCH1, USP50, PAPLN, MRTFB, WDR25, UBQLN4, TECPR1, CHRNA1, CRACR2A, VCX3A, MAP7D2, ADCY1, MAP4K2, FHIT, NECAB3, CATSPERB, LENG9, POMGNT2, CD14, PCNT, GPM6B, BRCA1, SLC6A12, DENND1B, SLC10A7, JAG1, AK4, VIP, DEF8, LHFPL5, GLIS3, DCUN1D3, ARNT, ABL1, KIAA0232, RASL10A, WFIKKN2, URB1, AP2A2, IMPG1, R3HDM1
